Source: Rummagene, which extracts columns of genes from supplementary tables. Genes are given as human symbols even where the study used another organism, and not in the table's order.

Genes (81): ABCA4 ABCD3 APOO ARHGAP29 ATG12 BAIAP2L2 BCL9L CALM2 CDCP1 CDO1 CFL1 CKS1B CLEC3B COMMD10 COPS5 CSPP1 DCST2 DNAJB1 EGFR EPCAM ERRFI1 EZR FOSL1 FRMD8 GADD45A GNG12 GPN2 INTS3 KCMF1 LANCL2 LGSN LVRN MAFF MCMDC2 MRGBP MT2A MT3 MT4 MUS81 NANOS3 NAP1L4 NPR1 NTSR1 PHLDA2 PLA2G6 PTP4A1 PXN RERE RPLP0 RPS11 RPS25 RRAS RSPH3 S100A16 S100A2 S100A4 S100A6 SAT1 SCAF1 SCYL1 SEMA6A SERP2 SFN SHC1 SLC2A1 SLC45A1 SLC67A1 STPG4 SYTL3 TCF24 TMED7 TMEM158 TMSB10 TRAPPC4 TSC22D1 TTC7A UPK2 ZBTB7B ZDHHC18 ZNF691 ZSWIM4
Column: pnas.2419691122.sd01.xlsx-CAGE_genes-Non-stringent_differentially_expressed_genes_from_CAGE_sequencing_upon_TBX3_overexpression_in_HCT116

Genes (12): CSAG3 DHRS2 EGR1 FOSB HSPA1B LGALS7B PTP4A1 RAB11B SMIM11 SUZ12 TBX3 VGF
Column: pnas.2419691122.sd02.xlsx-CAGE_annotations_counts-labels

Paper: PMC12088458
